Source: Rummagene, which extracts columns of genes from supplementary tables. Genes are given as human symbols even where the study used another organism, and not in the table's order.

Genes (914): A1CF, AAR2, AARS1, AARS2, ABT1, ACIN1, ADAD1, ADAD2, ADAR, ADARB1, ADARB2, ADAT1, ADAT2, ADAT3, AFF2, AGO1, AGO2, AGO3, AGO4, AHCYL1, AHNAK, AHNAK2, AICDA, AKAP17A, AKAP8L, ALKBH1, ALKBH5, ALKBH8, ALYREF, ANKRD16, APOBEC1, APOBEC2, APOBEC4, APP, AQR, ARB2A, ARL6IP4, ATP5MF-PTCD1, ATXN1, AURKAIP1, BARD1, BCAS2, BCDIN3D, BICD1, BMP4, BMS1, BOP1, BRDT, BTRC, BUD13, BUD23, BUD31, BYSL, C1D, C1QBP, C9orf78, CACTIN, CASC3, CCAR1, CCAR2, CCNB1, CCNH, CCNL1, CCNT1, CD2BP2, CDC40, CDC5L, CDC73, CDK11A, CDK11B, CDK12, CDK13, CDK5RAP1, CDK7, CDK9, CDKAL1, CELF1, CELF2, CELF3, CELF4, CELF5, CELF6, CHD7, CHERP, CHTOP, CIRBP, CIRSR, CLASRP, CLK1, CLK2, CLK3, CLK4, CLNS1A, CLP1, CMTR1, CMTR2, CNOT6L, COIL, CPEB1, CPEB3, CPSF1, CPSF2, CPSF3, CPSF4, CPSF4L, CPSF6, CPSF7, CRNKL1, CSDC2, CSTF1, CSTF2, CSTF2T, CSTF3, CT45A1, CT45A10, CT45A2, CT45A3, CT45A5, CT45A6, CT45A7, CT45A8, CT45A9, CTNNBL1, CTR9, CTU1, CTU2, CWC15, CWC22, CWC25, CWC27, CWF19L1, CWF19L2, DAZAP1, DBR1, DCAF13, DCPS, DDX1, DDX10, DDX17, DDX18, DDX20, DDX21, DDX23, DDX24, DDX27, DDX39A, DDX39B, DDX41, DDX42, DDX46, DDX47, DDX49, DDX5, DDX51, DDX52, DDX54, DDX56, DEDD2, DGCR8, DHX15, DHX16, DHX35, DHX36, DHX37, DHX38, DHX40, DHX8, DHX9, DICER1, DIMT1, DIS3, DKC1, DNAJC8, DPH3, DROSHA, DUS1L, DUS2, DUS3L, DUS4L, DUSP11, DYRK1A, EBNA1BP2, ECD, EFTUD2, EGFR, EIF4A3, ELAC1, ELAC2, ELAVL1, ELAVL2, ELAVL4, ELP1, ELP2, ELP3, ELP4, ELP5, ELP6, EMG1, ERCC2, ERCC3, ERI1, ERI3, ERN1, ERN2, ESF1, ESR1, ESRP1, ESRP2, ESS2, EXOSC1, EXOSC10, EXOSC2, EXOSC3, EXOSC4, EXOSC5, EXOSC6, EXOSC7, EXOSC8, EXOSC9, FARS2, FASTK, FASTKD4, FASTKD5, FBL, FBLL1, FCF1, FDXACB1, FIP1L1, FMR1, FRG1, FTSJ1, FTSJ3, FUS, GAR1, GCFC2, GEMIN2, GEMIN4, GEMIN5, GEMIN6, GEMIN7, GEMIN8, GPATCH1, GPKOW, GRSF1, GTF2F1, GTF2F2, GTF2H1, GTF2H2, GTF2H3, GTF2H4, GTF2H5, GTPBP3, GTPBP4, H2AB1, H2AB2, HABP4, HEATR1, HENMT1, HMX2, HNRNPA0, HNRNPA1, HNRNPA1L2, HNRNPA2B1, HNRNPA3, HNRNPC, HNRNPD, HNRNPF, HNRNPH1, HNRNPH2, HNRNPH3, HNRNPK, HNRNPL, HNRNPLL, HNRNPM, HNRNPR, HNRNPU, HNRNPUL1, HSD17B10, HSF1, HSPA1A, HSPA8, HTATSF1, IK, IMP3, IMP4, INTS1, INTS10, INTS11, INTS12, INTS14, INTS2, INTS3, INTS4, INTS5, INTS6, INTS6L, INTS7, INTS8, INTS9, ISG20, ISG20L2, ISY1, IVNS1ABP, IWS1, JMJD6, KARS1, KDM1A, KHDC4, KHDRBS1, KHDRBS2, KHDRBS3, KHSRP, KIN, KRI1, KRR1, KTI12, LAGE3, LARP6, LARP7, LAS1L, LCMT2, LEO1, LGALS3, LIN28A, LIN28B, LOC102724159, LOC102724594, LSM1, LSM10, LSM11, LSM2, LSM3, LSM4, LSM5, LSM6, LSM7, LSM8, LUC7L, LUC7L2, LUC7L3, LYAR, M1AP, MAGOH, MAGOHB, MAP2K1, MAP2K2, MBNL1, MBNL2, MBNL3, MDN1, METTL1, METTL14, METTL15, METTL16, METTL25B, METTL2A, METTL2B, METTL3, METTL6, METTL8, MFAP1, MNAT1, MOCS3, MPHOSPH10, MPHOSPH6, MRM1, MRM2, MRM3, MRPL1, MRPL44, MRPS11, MRPS9, MRTO4, MTERF4, MTFMT, MTO1, MTPAP, MTREX, MYCN, MYOD1, NAF1, NAT10, NBDY, NCBP1, NCBP2, NCBP2L, NCBP3, NCOR1, NCOR2, NELFE, NGDN, NHP2, NOB1, NOC4L, NOCT, NOL10, NOL11, NOL3, NOL6, NOL8, NOL9, NOLC1, NONO, NOP10, NOP14, NOP2, NOP53, NOP56, NOP58, NOVA1, NOVA2, NPM3, NSA2, NSRP1, NSUN2, NSUN3, NSUN4, NSUN5, NSUN6, NUDT16, NUDT21, NUFIP1, NUP98, NVL, OSGEP, OSGEPL1, PA2G4, PABPC1, PABPC1L, PABPC4, PABPN1, PAF1, PAN2, PAN3, PAPOLA, PAPOLB, PAPOLG, PARN, PCBP1, PCBP2, PCF11, PDCD11, PDCD7, PDE12, PELP1, PES1, PHF5A, PHRF1, PIH1D1, PIH1D2, PIK3R1, PIWIL2, PLRG1, PNN, PNPT1, POLDIP3, POLR2A, POLR2B, POLR2C, POLR2D, POLR2E, POLR2F, POLR2G, POLR2H, POLR2I, POLR2J, POLR2K, POLR2L, POLR3K, POP1, POP4, POP5, POP7, PPARGC1A, PPIE, PPIG, PPIH, PPIL1, PPIL3, PPP1R8, PPP1R9B, PPP2CA, PPP2R1A, PPP3CA, PPP4R2, PPWD1, PQBP1, PRCC, PRDX6, PRKACA, PRKRA, PRKRIP1, PRMT5, PRMT7, PRMT9, PRORP, PRP4K, PRPF18, PRPF19, PRPF3, PRPF31, PRPF38A, PRPF38B, PRPF39, PRPF4, PRPF40A, PRPF40B, PRPF6, PRPF8, PRX, PSIP1, PTBP1, PTBP2, PTBP3, PTCD1, PTCD2, PUF60, PUM1, PUM2, PUS1, PUS10, PUS3, PUS7, PUSL1, PWP2, QKI, QNG1, QTRT1, QTRT2, RALY, RAMAC, RAMACL, RBBP6, RBFA, RBFOX1, RBFOX2, RBFOX3, RBM10, RBM11, RBM15, RBM15B, RBM17, RBM19, RBM20, RBM22, RBM23, RBM24, RBM25, RBM26, RBM27, RBM28, RBM3, RBM38, RBM39, RBM4, RBM41, RBM42, RBM4B, RBM5, RBM6, RBM7, RBM8A, RBMS1, RBMS2, RBMX, RBMX2, RBMXL1, RBMXL2, RBMXL3, RBMY1A1, RBMY1B, RBMY1C, RBMY1D, RBMY1E, RBMY1F, RBPMS, RCL1, REST, REXO4, RIOK1, RIOK2, RIOK3, RIPK1, RNASEL, RNF113A, RNF113B, RNF20, RNF40, RNGTT, RNMT, RNPC3, RNPS1, RP9, RPF1, RPF2, RPL10A, RPL11, RPL14, RPL26, RPL27, RPL35, RPL35A, RPL5, RPL7, RPL7A, RPL7L1, RPP14, RPP21, RPP25, RPP30, RPP38, RPP40, RPRD1A, RPRD1B, RPRD2, RPS13, RPS14, RPS15, RPS16, RPS17, RPS19, RPS2, RPS21, RPS24, RPS26, RPS27, RPS28, RPS6, RPS7, RPS8, RPS9, RPUSD2, RPUSD3, RPUSD4, RRAGC, RRP1, RRP15, RRP1B, RRP36, RRP7A, RRP8, RRP9, RRS1, RSL1D1, RSRC1, RTCA, RTCB, RTRAF, SAFB, SAFB2, SAGE1, SAMTOR, SAP18, SARNP, SART1, SART3, SBDS, SCAF1, SCAF11, SCAF8, SCNM1, SENP3, SEPHS1, SEPHS2, SETX, SF1, SF3A1, SF3A2, SF3A3, SF3B1, SF3B2, SF3B3, SF3B4, SF3B5, SF3B6, SFPQ, SFSWAP, SHQ1, SIRT1, SLBP, SLC39A5, SLTM, SLU7, SLX9, SMAD1, SMAD2, SMAD3, SMN1, SMNDC1, SMU1, SNIP1, SNRNP200, SNRNP25, SNRNP27, SNRNP35, SNRNP40, SNRNP48, SNRNP70, SNRPA, SNRPA1, SNRPB, SNRPB2, SNRPC, SNRPD1, SNRPD2, SNRPD3, SNRPE, SNRPF, SNRPG, SNRPN, SNU13, SNUPN, SNW1, SON, SPOUT1, SREK1, SREK1IP1, SRFBP1, SRPK1, SRPK2, SRPK3, SRRM1, SRRM2, SRRM4, SRRT, SRSF1, SRSF10, SRSF11, SRSF12, SRSF2, SRSF3, SRSF4, SRSF5, SRSF6, SRSF7, SRSF8, SRSF9, SSB, SSU72, SSU72L1, SSU72L2, SSU72L3, SSU72L4, SSU72L5, SSU72L6, STH, STRAP, SUGP1, SUGP2, SUPT5H, SUPT6H, SUPV3L1, SUV39H1, SYF2, SYMPK, SYNCRIP, TARBP1, TARBP2, TARDBP, TBL3, TENT2, TENT4A, TENT4B, TERT, TEX10, TFB1M, TFB2M, TFIP11, TGFB1, TGS1, THADA, THG1L, THOC1, THOC2, THOC3, THOC5, THOC6, THOC7, THRAP3, THUMPD1, THUMPD2, THUMPD3, TIA1, TMBIM6, TMTC1, TOE1, TP53, TP53RK, TPRKB, TRA2A, TRA2B, TRDMT1, TRIM71, TRIT1, TRMO, TRMT1, TRMT10A, TRMT10B, TRMT10C, TRMT11, TRMT112, TRMT13, TRMT1L, TRMT2A, TRMT2B, TRMT44, TRMT5, TRMT6, TRMT61A, TRMT61B, TRMT9B, TRMU, TRNT1, TRPT1, TRUB1, TRUB2, TSEN15, TSEN2, TSEN34, TSEN54, TSLIG1, TSLIG2, TSLIG3B, TSN, TSNAX, TSR1, TSR2, TSR3, TTF2, TUT1, TUT4, TUT7, TXNL4A, TXNL4B, TYW1, TYW1B, TYW2, TYW3, TYW5, U2AF1, U2AF1L4, U2AF2, U2SURP, UBL5, UPF3B, URB1, URM1, USB1, USP14, USP36, USP39, USP4, USP49, UTP11, UTP14A, UTP14C, UTP15, UTP18, UTP20, UTP23, UTP25, UTP3, UTP4, UTP6, VIRMA, WBP11, WBP4, WDR12, WDR18, WDR3, WDR33, WDR36, WDR4, WDR43, WDR46, WDR55, WDR74, WDR75, WDR77, WDR83, WT1, WTAP, XAB2, XRN2, YBEY, YBX1, YJU2, YTHDC1, ZBTB7A, ZC3H10, ZC3H11A, ZC3H12A, ZC3H13, ZC3H14, ZC3H3, ZC3H7A, ZC3H7B, ZCCHC4, ZCCHC8, ZCRB1, ZFC3H1, ZFP36L1, ZMAT2, ZMAT5, ZMPSTE24, ZNF326, ZNF473, ZNF638, ZNF830, ZNHIT3, ZNHIT6, ZPR1, ZRANB2, ZRSR2
Column: Table_1.xlsx-Table_S1-Table_S1_929_genes_annotated_as_RNA_processing_factors_acquired_in_the_AmiGO_database
Caption: 7. Module enrichment analysis showed that most modules had biological functions with module specificity (**Supplementary Table 7**)  Module enrichment analysis for the six individual modules  Click here for additional data file

Genes (819): A1CF, AAR2, AARS2, ABT1, ACIN1, ADAD1, ADAD2, ADAR, ADARB1, ADARB2, ADAT1, ADAT2, AFF2, AGO1, AGO2, AGO3, AGO4, AHCYL1, AHNAK, AHNAK2, AICDA, AKAP17A, AKAP8L, ALKBH1, ALKBH5, ALKBH8, ALYREF, ANKRD16, APOBEC1, APOBEC2, APOBEC4, APP, AQR, ARB2A, ARL6IP4, ATXN1, AURKAIP1, BARD1, BCAS2, BCDIN3D, BICD1, BMP4, BMS1, BRDT, BTRC, BUD13, BUD23, BUD31, BYSL, C1D, C1QBP, CACTIN, CCAR1, CCAR2, CCNB1, CCNH, CCNL1, CCNT1, CD2BP2, CDC40, CDC5L, CDC73, CDK12, CDK13, CDK5RAP1, CDK7, CDK9, CDKAL1, CELF1, CELF2, CELF3, CELF4, CELF5, CELF6, CHD7, CHERP, CHTOP, CIRBP, CIRSR, CLASRP, CLK1, CLK2, CLK3, CLK4, CLNS1A, CLP1, CMTR1, CMTR2, CNOT6L, COIL, CPEB1, CPEB3, CPSF1, CPSF2, CPSF3, CPSF4, CPSF6, CPSF7, CRNKL1, CSDC2, CSTF1, CSTF2, CSTF2T, CSTF3, CTNNBL1, CTR9, CTU2, CWC15, CWC22, CWC25, CWC27, CWF19L1, CWF19L2, DAZAP1, DBR1, DCAF13, DCPS, DDX1, DDX10, DDX17, DDX18, DDX20, DDX21, DDX23, DDX24, DDX27, DDX39A, DDX41, DDX42, DDX46, DDX49, DDX5, DDX51, DDX52, DDX54, DDX56, DEDD2, DHX15, DHX16, DHX35, DHX36, DHX37, DHX38, DHX40, DHX8, DHX9, DICER1, DIMT1, DIS3, DNAJC8, DPH3, DROSHA, DUS1L, DUS2, DUS3L, DUS4L, DUSP11, DYRK1A, ECD, EFTUD2, EGFR, EIF4A3, ELAC1, ELAC2, ELAVL1, ELAVL2, ELAVL4, ELP1, ELP2, ELP3, ELP4, ELP5, ELP6, EMG1, ERCC2, ERCC3, ERI1, ERI3, ERN1, ERN2, ESF1, ESR1, ESRP1, ESS2, EXOSC1, EXOSC10, EXOSC2, EXOSC3, EXOSC4, EXOSC5, EXOSC6, EXOSC7, EXOSC8, EXOSC9, FARS2, FASTK, FASTKD4, FASTKD5, FBL, FBLL1, FCF1, FDXACB1, FIP1L1, FMR1, FTSJ1, FTSJ3, FUS, GAR1, GCFC2, GEMIN2, GEMIN4, GEMIN5, GEMIN6, GEMIN7, GEMIN8, GPATCH1, GPKOW, GRSF1, GTF2F1, GTF2F2, GTF2H1, GTF2H3, GTF2H4, GTF2H5, GTPBP3, GTPBP4, HABP4, HEATR1, HENMT1, HMX2, HNRNPA0, HNRNPA1, HNRNPA2B1, HNRNPA3, HNRNPC, HNRNPD, HNRNPF, HNRNPH1, HNRNPH3, HNRNPK, HNRNPL, HNRNPLL, HNRNPM, HNRNPR, HNRNPU, HNRNPUL1, HSD17B10, HSF1, HTATSF1, IK, IMP3, IMP4, INTS1, INTS10, INTS11, INTS12, INTS14, INTS2, INTS3, INTS4, INTS5, INTS6, INTS6L, INTS7, INTS8, INTS9, ISG20, ISG20L2, ISY1, IVNS1ABP, IWS1, JMJD6, KDM1A, KHDRBS1, KHDRBS2, KHDRBS3, KHSRP, KIN, KRI1, KRR1, LAGE3, LARP6, LARP7, LAS1L, LCMT2, LEO1, LGALS3, LIN28A, LIN28B, LSM1, LSM10, LSM11, LSM2, LSM3, LSM4, LSM5, LSM6, LSM7, LSM8, LUC7L, LUC7L2, LUC7L3, LYAR, M1AP, MAGOHB, MAP2K1, MAP2K2, MBNL1, MBNL2, MBNL3, MDN1, METTL1, METTL14, METTL15, METTL25B, METTL2B, METTL3, METTL6, METTL8, MFAP1, MNAT1, MOCS3, MPHOSPH10, MPHOSPH6, MRM1, MRM2, MRM3, MRPL1, MRPL44, MRPS11, MRPS9, MRTO4, MTERF4, MTFMT, MTO1, MTPAP, MYCN, MYOD1, NAF1, NAT10, NBDY, NCBP1, NCBP2, NCBP3, NCOR1, NCOR2, NGDN, NHP2, NOB1, NOC4L, NOCT, NOL10, NOL11, NOL3, NOL6, NOL8, NOL9, NOLC1, NONO, NOP10, NOP14, NOP2, NOP53, NOP58, NOVA1, NOVA2, NPM3, NSA2, NSRP1, NSUN2, NSUN3, NSUN4, NSUN5, NSUN6, NUDT16, NUDT21, NUFIP1, NUP98, NVL, OSGEP, OSGEPL1, PA2G4, PABPC1, PABPC1L, PABPC4, PABPN1, PAF1, PAN2, PAN3, PAPOLA, PAPOLB, PAPOLG, PARN, PCBP1, PCBP2, PCF11, PDCD11, PDCD7, PDE12, PELP1, PES1, PHF5A, PHRF1, PIH1D1, PIH1D2, PIK3R1, PIWIL2, PLRG1, PNN, PNPT1, POLDIP3, POLR2A, POLR2B, POLR2C, POLR2D, POLR2E, POLR2F, POLR2G, POLR2H, POLR2I, POLR2J, POLR2K, POLR2L, POLR3K, POP1, POP4, POP5, POP7, PPARGC1A, PPIE, PPIG, PPIH, PPIL1, PPIL3, PPP1R8, PPP1R9B, PPP2CA, PPP2R1A, PPP3CA, PPP4R2, PPWD1, PQBP1, PRCC, PRDX6, PRKACA, PRKRA, PRMT5, PRMT7, PRMT9, PRP4K, PRPF18, PRPF19, PRPF3, PRPF31, PRPF38A, PRPF38B, PRPF39, PRPF4, PRPF40A, PRPF6, PRPF8, PRX, PSIP1, PTBP1, PTBP2, PTBP3, PTCD2, PUF60, PUM1, PUM2, PUS1, PUS10, PUS3, PUS7, PUSL1, PWP2, QKI, QTRT1, QTRT2, RALY, RBBP6, RBFA, RBFOX1, RBFOX2, RBFOX3, RBM10, RBM11, RBM15, RBM15B, RBM17, RBM19, RBM20, RBM22, RBM23, RBM24, RBM25, RBM26, RBM27, RBM28, RBM3, RBM38, RBM39, RBM4, RBM41, RBM42, RBM4B, RBM5, RBM6, RBM7, RBM8A, RBMS1, RBMS2, RBMX2, RBMXL2, RBPMS, RCL1, REST, REXO4, RIOK1, RIOK2, RIOK3, RIPK1, RNASEL, RNF113A, RNF20, RNF40, RNGTT, RNMT, RNPC3, RNPS1, RP9, RPF1, RPF2, RPL10A, RPL11, RPL14, RPL27, RPL35, RPL35A, RPL7, RPL7L1, RPP14, RPP25, RPP30, RPP38, RPP40, RPRD1A, RPRD1B, RPRD2, RPS14, RPS15, RPS16, RPS17, RPS19, RPS2, RPS21, RPS24, RPS27, RPS28, RPS6, RPS7, RPS8, RPS9, RPUSD2, RPUSD3, RPUSD4, RRAGC, RRP1, RRP15, RRP1B, RRP36, RRP7A, RRP8, RRP9, RRS1, RSL1D1, RSRC1, RTCA, RTCB, SAFB, SAFB2, SAGE1, SAMTOR, SAP18, SARNP, SART1, SART3, SCAF1, SCAF11, SCAF8, SENP3, SEPHS1, SEPHS2, SETX, SF1, SF3A1, SF3A2, SF3A3, SF3B1, SF3B2, SF3B3, SF3B4, SF3B5, SF3B6, SFPQ, SFSWAP, SHQ1, SIRT1, SLBP, SLC39A5, SLTM, SLU7, SLX9, SMAD1, SMAD2, SMAD3, SMNDC1, SMU1, SNIP1, SNRNP200, SNRNP25, SNRNP27, SNRNP35, SNRNP40, SNRNP48, SNRNP70, SNRPA, SNRPA1, SNRPB, SNRPB2, SNRPC, SNRPD1, SNRPD2, SNRPD3, SNRPE, SNRPF, SNRPG, SNRPN, SNU13, SNUPN, SNW1, SON, SPOUT1, SREK1, SREK1IP1, SRFBP1, SRPK1, SRPK2, SRPK3, SRRM1, SRRM2, SRRM4, SRRT, SRSF1, SRSF10, SRSF11, SRSF12, SRSF3, SRSF4, SRSF5, SRSF6, SRSF7, SRSF8, SSB, SSU72, STH, STRAP, SUGP1, SUGP2, SUPT5H, SUPT6H, SUPV3L1, SUV39H1, SYF2, SYMPK, SYNCRIP, TARBP1, TARBP2, TARDBP, TBL3, TERT, TEX10, TFB1M, TFB2M, TFIP11, TGFB1, TGS1, THADA, THG1L, THOC1, THOC2, THOC5, THOC6, THOC7, THRAP3, THUMPD1, THUMPD2, THUMPD3, TIA1, TMBIM6, TMTC1, TOE1, TP53, TP53RK, TPRKB, TRA2A, TRA2B, TRDMT1, TRIM71, TRIT1, TRMO, TRMT1, TRMT10A, TRMT10B, TRMT10C, TRMT11, TRMT112, TRMT13, TRMT1L, TRMT2A, TRMT2B, TRMT44, TRMT5, TRMT6, TRMT61A, TRMT61B, TRMU, TRNT1, TRPT1, TRUB1, TRUB2, TSEN15, TSEN2, TSEN34, TSEN54, TSLIG1, TSLIG3B, TSN, TSNAX, TSR1, TSR2, TSR3, TTF2, TUT1, TXNL4A, TXNL4B, TYW1, TYW2, TYW3, TYW5, U2AF1, U2AF1L4, U2AF2, U2SURP, UBL5, UPF3B, URB1, URM1, USB1, USP14, USP36, USP39, USP4, USP49, UTP11, UTP14A, UTP15, UTP18, UTP20, UTP23, UTP3, UTP4, UTP6, VIRMA, WBP11, WBP4, WDR12, WDR18, WDR3, WDR36, WDR4, WDR43, WDR46, WDR55, WDR74, WDR75, WDR77, WDR83, WT1, WTAP, XAB2, XRN2, YBEY, YBX1, YTHDC1, ZBTB7A, ZC3H10, ZC3H13, ZC3H14, ZC3H3, ZC3H7A, ZC3H7B, ZCCHC4, ZCCHC8, ZCRB1, ZFC3H1, ZFP36L1, ZMAT2, ZMAT5, ZMPSTE24, ZNF326, ZNF473, ZNF638, ZNF830, ZNHIT3, ZNHIT6, ZPR1, ZRANB2, ZRSR2
Column: Table_1.xlsx-Table_S2-Table_S2_819_RNA_processing_factors_involved_in_all_data_sets

Genes (105): ADARB1, AGO4, ALKBH1, ALKBH5, ALYREF, ARB2A, ATXN1, BICD1, BMP4, CACTIN, CCAR2, CCNH, CHERP, CLK1, CPSF2, CSDC2, DAZAP1, DDX1, DDX24, DHX40, DIMT1, DPH3, EGFR, ELAC2, ELP4, ELP5, GEMIN4, GTF2F1, HNRNPD, HNRNPM, INTS5, INTS6L, KHSRP, LARP6, LIN28B, MAP2K2, MBNL1, MBNL2, METTL1, METTL2B, MRM3, MRPL44, NBDY, NOP14, NOVA1, PAPOLA, PARN, PCBP1, PELP1, PHRF1, POLDIP3, POLR2A, POLR2E, PPIL1, PPP2CA, PTCD2, PWP2, QKI, RBM10, RBM15B, RBM27, RBMS1, RNASEL, RNGTT, RNMT, RNPS1, RPP30, RPS15, RRAGC, RRP15, SAFB, SAFB2, SAMTOR, SART1, SF3A2, SF3B6, SNRNP25, SPOUT1, SREK1IP1, SRRM1, SRRT, SRSF12, SUGP1, TBL3, TFIP11, TGFB1, TMTC1, TOE1, TP53, TRIM71, TRMT44, TRUB2, TSEN34, TSEN54, TSR3, TYW5, U2AF2, USP14, UTP3, WDR36, WDR83, YBX1, ZBTB7A, ZC3H7A, ZC3H7B
Column: Table_1.xlsx-Table_S3-Table_S3_105_OS_associated_RNA_processing_factors

Genes (321): A4GALT, ABCA2, ABCB5, ABHD17A, ABI1, ABL2, ABR, ACOT7, ACOT9, ACOXL, ADD3, ADGRG1, ADRA1A, AFDN, AFMID, AGBL3, AKAP13, ALKBH6, ALS2CL, ANK3, ANKRD28, AP1B1, APC, ARAP1, ARHGAP27, ARHGAP45, ARHGEF11, ARHGEF3, ARHGEF7, ARHGEF9, ARID5B, ARL4A, ASTN2, ATP2C1, ATXN7, BBS1, BCL2, BICDL2, BNIP3, BORCS5, BORCS8, C8orf34, CAMK2G, CAMKK2, CASK, CASP8, CAST, CCDC32, CCDC74B, CCSER2, CD44, CD7, CD9, CDHR3, CDIP1, CDK18, CDK6, CERS5, CGGBP1, CHID1, CLASP2, CLDN11, CLIP3, CLSTN1, CNOT6, COG4, COL1A1, CPNE1, CPSF4, CREM, CTBP2, CTNND1, CYB561A3, DAB2IP, DALRD3, DCAF5, DCAF8, DCUN1D4, DDAH1, DDX6, DENND2D, DEPDC5, DGKA, DGKZ, DIPK1B, DIXDC1, DLG4, DOCK9, DTNB, DYRK1B, DZIP1L, E2F5, EIF3M, EIF4E3, EMP2, EPB41, EPB41L1, EPB41L2, EPC1, EPS8L1, ETFA, EVI5L, EXOC7, FADS2, FAM221A, FAXDC2, FBLIM1, FBXW7, FDFT1, FGD4, FYTTD1, GAS7, GCAT, GCDH, GHDC, GK, GPRIN3, GPX3, H2BC18, HEPH, HNRNPL, HOXC4, ICA1, ICAM3, IDS, IDUA, IFT172, IFT43, IGFLR1, IPO11, ISYNA1, ITGA3, ITGB4, KAZN, KDM2B, KDM5B, KHDC1, KIAA0930, KIAA1217, KIF21A, KIF9, LAIR1, LAS1L, LDLRAD4, LILRB1, LIMA1, LIMS1, LMO7, LPXN, LRRFIP2, LTBP1, LYST, MADCAM1, MAP2K7, MAPRE2, MARK3, MCF2L, MCFD2, MEST, MGAT1, MIA2, MID1, MORN1, MPG, MROH6, MRPL34, MRTFA, MRTFB, MTMR1, MTMR11, MTUS1, MVD, MYB, MYL6, MYO18A, MYO6, NADK, NADSYN1, NCAPD3, NCOA4, NDRG2, NDRG3, NEK1, NFYA, NINJ2, NPHP3, NPNT, NR1H3, NR2F2, NR4A2, NSFL1C, NUDT16L1, OCIAD1, PAICS, PALLD, PC, PCSK5, PDE4A, PDE5A, PDE8B, PFKFB3, PHACTR1, PHF19, PHLDB1, PIK3R1, PLCD1, PLEKHA1, PLXNC1, POFUT2, POGLUT1, POMGNT1, PPFIBP2, PPHLN1, PRICKLE1, PSMG3, PTCHD4, PTK2, PTPA, PTPRE, R3HDM4, RAB5C, RABGAP1, RALGAPA1, RAN, RAPGEF6, RASSF7, RBM26, RBM38, RCAN1, RHBDL2, RIC1, ROGDI, RORC, RPS6KA1, RPS6KA3, RPS6KB1, RTKN, RTKN2, RUBCN, RUFY3, RUMY1, RUSC1, S100A4, SCAMP5, SCHIP1, SCOC, SEC16A, SEMA4D, SEMA6C, SETD4, SFR1, SGF29, SGIP1, SH3KBP1, SH3PXD2A, SHH, SIGIRR, SLC25A25, SLC44A2, SLC66A2, SNRPD2, SOX15, SP140L, SPACA9, SPAG9, SPATA13, SPOP, SPTB, SPTBN1, SRPK2, ST3GAL3, ST6GALNAC1, ST7, ST7L, STEAP3, STEAP4, STRAP, SYNE2, SYS1, TAB3, TAF6, TANK, TC2N, TGIF1, THOC5, TJP2, TMEM151B, TMEM266, TMPRSS3, TOM1L2, TPM1, TREM1, TRIM23, TRMT10A, TTC39A, TUBA1A, TXNDC9, UACA, UBALD1, UCKL1, UVRAG, VGLL4, VMA12, VPS35L, VTN, WBP1L, WEE1, ZBTB20, ZBTB35, ZFYVE28, ZNF106, ZNF143, ZNF234, ZNF283, ZNF354A, ZNF554, ZNF585B, ZNF664, ZNF670, ZNF671, ZNF74
Column: Table_1.xlsx-Table_S5-Unnamed_1

Genes (29): ADARB2, ADAT2, AFF2, CELF6, CPEB1, CSDC2, ELAVL2, ELAVL4, ESR1, FBLL1, ID1, KHDRBS2, LARP6, LIN28B, METTL2B, NOVA1, PAPOLB, PWP2, QKI, RBM11, RBM24, RBMS1, SAGE1, SNRPN, SRRM4, SRSF12, TERT, TMTC1, U2AF1
Column: Table_1.xlsx-Table_S5-Unnamed_6

Paper: PMC8369824
